Paper: PMC11091103 (part 2 of 4)
Source: Rummagene, which extracts columns of genes from supplementary tables. Genes are given as human symbols even where the study used another organism, and not in the table's order.

Column: 41467_2024_47634_MOESM4_ESM.xlsx-Fig_3f-2nd_stage_search_FPOP-Mods_all_17_amino_acids_Membrane_specific; 41467_2024_47634_MOESM4_ESM.xlsx-Supplementary_Fig_29b-2nd_stage_search_FPOP-Mods_all_17_amino_acids_Membrane_specific
Genes (587): RAB5C, STRN3, NVL, MET, BROX, CTSA, PLOD2, TAPBP, MED14, RCC1, PPIL2, FLOT2, PLOD1, RDH11, NRBF2, RFTN1, GRIK4, MT-CO1, OSMR, RUSF1, ALDH18A1, NUDT9, ARF3, CPNE8, EXT2, CEPT1, MFF, ATRN, NSDHL, REEP5, MCAM, TFPI, MYORG, CALU, STT3B, LY6K, DDX24, RER1, EMC3, POLR2B, PIGT, GGA2, ANO10, ASPH, MXRA7, SURF1, SDHB, BZW1, NUCB1, OGFR, HMOX2, GOLM2, TMEM259, BZW2, HCCS, SYTL4, NTPCR, KANK1, MICOS13, CYRIB, SPCS2, RBMX, LIN7C, NPR1, STT3A, EGFR, MUC16, DIP2B, RTN3, FKBP2, OSGEP, NEXN, ATP6V0C, VASN, MACF1, TAP2, PTGES, HCFC1, MCU, CDCP1, ERO1A, TPRG1L, ATP5PF, COBL, PDIA3, SOAT1, CAV2, EFHD2, HFE, QSOX1, HMGB1, BCAR3, HSD17B10, SLC30A1, UQCRC2, TIMM44, WDR13, STBD1, STOM, EPHA2, SCO2, OMA1, RAD50, PHB2, NPR3, TTC7A, PKD2, AP3D1, ATP5PD, LDLR, FOCAD, MATR3, RIF1, VAT1, IGSF8, GHITM, ATP5PO, TMEM9, VAMP7, PJA2, ILF2, PLAUR, HLTF, UXS1, TFRC, CLIC1, DDX51, SNX12, MYO1E, UQCRB, CCDC51, TIMM13, MSH2, VPS39, TMED3, ADPGK, AXL, MPC2, TCAF1, LZTR1, HACL2, TAMM41, TIMM23, GRIK1, TPR, CPT1C, IGF2R, COX5A, SGPL1, AP3B1, ITPR3, NENF, TRAP1, VPS18, TMED1, CD46, MLH1, HNRNPM, CSPG4, MTX1, XRN2, MTCH1, SRPRA, CCPG1, ANXA3, SPNS1, PIGG, TOMM22, TRAM1, MICU1, P3H1, CCNY, RND3, PTPRJ, RAB42, CPSF2, CMC1, SRPRB, DIP2A, LMNB1, HEXB, NUP50, AP5Z1, LRP1, BRAT1, UTP20, SFXN1, SLC25A32, LMAN2, CDC42BPB, DDX18, GPAT4, MCM3, CEP55, EXOG, MPDZ, P4HTM, STIM2, UQCC2, KIFC1, KIF1B, ACADM, SAR1A, XPR1, PARP1, STX7, STX18, MOB4, FUBP3, STRN4, CLCN7, QSOX2, MOGS, NDC1, MYPN, TNPO3, QPCTL, WNT7B, MTDH, SGTB, PTPRK, PAF1, BIRC6, FEN1, ATG9A, KTN1, HADHA, YIF1B, RMDN3, MED17, ITPR1, DHRS7, LAS1L, FAF2, TMX3, DLG5, RPN2, MTA2, GAA, PYURF, TTC19, IPO5, NCLN, ROR2, CRIM1, EXD2, BNIP1, ALCAM, TECR, CDC42EP4, DDOST, RMC1, DHX38, ANXA2, ODR4, ADAR, ARL6IP5, GPD2, ARF5, ITPR2, RRAS, PRPF19, F11R, VMP1, EPS8, SELENOS, ANXA7, PLOD3, ANXA6, VDAC1, MED6, MICU2, API5, ATP6AP2, DDX52, KCNN4, HYOU1, PDIA5, PHRF1, TF, SDC4, MAGT1, PELP1, NFXL1, LRP5, ECE1, NONO, PLD3, GPRC5A, LEMD2, SFXN3, LMF2, SNTB1, EMC1, NOP14, ARL8A, OS9, MST1R, SLC1A4, UTP18, GRN, ECPAS, PMPCB, ACSL1, HEG1, RAB3D, CHERP, SYVN1, SCYL2, RELL1, P4HA1, SLC30A9, MUC1, RDH10, NRBP1, PPOX, NUP62, SQOR, EWSR1, COG1, ESYT2, TMED5, SEC63, UQCRC1, VPS16, IVD, CNNM4, USE1, IPO4, GHDC, ATP9A, NOL9, PGAP4, PVR, MED12, HACD3, ERP29, GANAB, ACSL4, MRS2, CANT1, MYOF, PTBP1, PPIF, NOA1, DDX50, AP4E1, LEMD3, ACAP2, SAMM50, PALMD, GOPC, LRP8, PPM1G, MCFD2, AKAP8, MAVS, SURF2, DHRS3, MTCH2, HNRNPL, MANBA, EGR4, LSS, B3GALT4, NEURL1, COG7, APMAP, PGAM5, MSMO1, COX15, PIGK, ANXA4, CDK9, NMD3, EMC7, TTK, PTPA, PTGFRN, SLMAP, NOP56, TLN2, TBL2, ABCC9, SLC25A15, ESYT1, PCSK9, CHD4, NCEH1, GPAM, ICAM1, CELF1, EHD4, IKBIP, ACSL3, WASF3, ARL6, SCRIB, TMX4, LUZP1, CD55, ABCC3, IGF1R, ALG5, STIM1, FAT1, MTG1, SDHA, HADHB, FRAS1, MYO1B, PTPRM, NUP54, EHD1, ZMPSTE24, ALG1, ILF3, SDC2, CPT2, DOLK, MED1, PAWR, MAEA, NPTN, MTX2, OSTC, CCN6, COG6, HPS6, ABCB7, ACBD3, TBCD, TOMM7, MCM4, ABCG1, GNL3, MSH3, RALA, AQR, DDX56, SYNRG, NAT10, CDC5L, MESD, MED15, NT5C3A, SACM1L, CD99, CPT1A, HSDL2, DHX37, TPCN1, SLC33A1, RIT1, DNER, DDX47, LARP1, COX11, ERBIN, BCAP29, OXA1L, AP3M1, TMED4, ARID2, TYRP1, UQCRH, TMED7, PLD1, ZBED1, MGST1, TAP1, FLOT1, APOL2, SLC31A2, STX12, TPBG, ZFPL1, MAIP1, SORBS3, YIPF3, FYCO1, DSG2, MTUS1, SELENON, EMC2, VPS45, ABCF2, AGAP3, TOR4A, ERP44, CD276, GTF2I, CDC42EP1, LETM1, GGT7, PA2G4, PODXL, ITSN2, EBP, ROBO1, CAP1, ZC3HC1, COQ7, ADAM9, PIGS, RAB34, MT-CO2, SLC25A10, L1CAM, RP2, SYNE2, AUP1, QTRT2, KDSR, MELK, CMC2, ABCF3, CLGN, WDR3, MED13, BET1, ADCY9, MGST3, REEP3, SYNE1, EMC4, NCOR2, CDH11, TMED2, MIA2, MGAT1, PLRG1, TMTC3, DCXR, SUN2, HNRNPU, DMXL2, PON2, CNN2, DHX34, LMNB2, GCAT, PPIB, ACAD9, PIGU, CLCC1, ERMP1, NOMO2, TOMM20, KNSTRN, APLP2, ORC2, SCAP, GNAI3, WNT5A, NAGPA, FOLR1, SDF2, CERS2, RRBP1, COQ9, HNRNPK, FADS1, VDAC2, ABCC4, NELFE, XAB2, GOLM1, DPM1, HSPA9, AIDA, DDX54, RTN4, CISD1, ABCA2, EPPK1, RCC1L, GGT1, MMGT1, DDX46, VAPB, VLDLR, TUFM, UGT8, PRAF2, DEGS1, AGRN

Column: 41467_2024_47634_MOESM4_ESM.xlsx-Fig_3f-2nd_stage_search_FPOP-Mods_all_17_amino_acids_Membrane-cytosol; 41467_2024_47634_MOESM4_ESM.xlsx-Supplementary_Fig_29b-2nd_stage_search_FPOP-Mods_all_17_amino_acids_Membrane-cytosol
Genes (582): IPO7, DDX6, UBAP1, HTRA2, CDK5, DCP1A, SVIL, PSME3, APEH, NAA10, RAB31, TKT, KIF11, CLIC4, BID, OCRL, COPE, SCFD1, RAB21, VPS50, PLCD3, ATP6V0A1, DSG1, UFD1, BAK1, FKBP8, TRIP10, SPART, NSF, HERC1, PLCG1, SBF1, AGPS, XRN1, CDK1, FLNA, FSCN1, EHBP1, MGLL, NUF2, SYMPK, OASL, DRG2, FNTA, RAB23, RAB18, ALDOA, EXOC1, RGS11, PSME2, RBP2, PRKRA, HINT1, PTCD3, CSE1L, FANCI, TELO2, EIF3A, CERT1, GCN1, TES, WIPI2, FKBP5, BAG6, NUP93, ARF4, DDX21, NUTF2, PLEC, KRT8, RAB1B, FXR1, VPS52, PARK7, DBNL, PSMD3, USO1, VPS28, AIMP1, EXOC8, PTH2, PKN2, UBXN1, ATP6V1D, HGS, EEA1, PPM1A, NPLOC4, ABCE1, LYN, HNRNPF, AAMP, GSK3B, SURF4, MSTO1, TOMM34, RAD21, GTPBP4, SND1, BAD, HIP1R, ARF6, VAC14, CUL1, EEF2, TMED9, DTX3L, CEP41, STX16, DDX20, ADRM1, ACTN1, WDR81, GPC1, DRG1, ECSIT, NDC80, PEX5, CDV3, HNRNPC, VPS29, RRAGA, EDC4, COG3, CHD1L, PEX14, GBF1, ALYREF, STRN, TESC, RCCD1, TTC17, SRPK1, ECH1, HTT, DAB2, PI4KA, ARFGEF2, WNK1, SYAP1, HELZ, NF1, LRBA, AIP, ERAP1, EEF1G, RAPH1, TOR1A, OGA, CPNE1, DAG1, CALD1, RPL14, STING1, C1QBP, PNPT1, DOCK5, SNX6, ILK, MFN2, NUFIP2, EVPL, ASCC3, COPG2, ANXA5, CLIP1, VTA1, EIF3D, SAR1B, EMD, ACLY, PPP4C, CRKL, PARP9, TUBGCP6, EIF3K, OGT, FAF1, FABP5, COMT, GIT1, KIF5B, XRCC6, IFIT5, HERC2, CD44, TJP2, SRA1, PIN4, ELMO2, NAA15, MCL1, VPS53, PPP6R3, MYH9, MCTS1, RPN1, LMAN1, EXOC3, PDCD6, GSDME, NPM1, CDC42EP3, PEX1, MAPKAP1, MYO9B, GDAP1, CHMP6, VAMP3, COG4, UBR4, FNBP1, ACBD5, XPC, PABPC1, PML, STK39, MYO1C, KIF4A, NFX1, UBXN6, EMC8, TLN1, LONP2, ITSN1, RRAGC, SNX17, MCM5, PHPT1, ECI2, NRP1, DHX9, PALLD, EXOC4, AKAP9, NAA35, MAP4, DMD, EDC3, KLC1, EIF3H, CDK7, DOCK9, RCC2, FADD, AHCTF1, VAPA, NUP85, AP4B1, KIF3B, ZYX, TTC1, PRDX6, ABCF1, ANXA1, APOO, ABCD3, GNAI2, UBL4A, EXOC7, DIS3, DCTN1, ARAP1, RINT1, DLG1, PPP1R12A, USP9X, RHOT1, MCM7, PAK1, EXOC2, KHSRP, FMNL1, ELAVL1, CNOT2, GOSR1, EIF3F, RAB7A, RAB6A, CSDE1, LMNA, PLCH1, VAV2, RAP2C, CNOT1, HK1, PCBP2, MVP, AIFM1, NBAS, PPP1CB, FBLN5, COQ8B, MIF, PSMD2, ARPC2, PTGES2, SYK, CYCS, WDR11, RAB35, TRIP6, UBXN4, OPTN, CENPU, STX4, GSTK1, AP1G1, ROCK2, PRC1, IRS2, KIF15, CCN2, THEM4, COPB1, XPO6, RAB14, PEX3, NUP35, PLCB3, SEC13, TUBGCP4, UAP1, SNX3, RAB13, ARL2, AP2A1, GBP1, TMF1, XRCC5, AP1S1, ZW10, DDX17, RDH14, SNX1, ACOX3, PSMD7, SCYL1, PAFAH1B1, NOSIP, XPO1, EIF3E, PMS2, BRAP, GSTP1, FXR2, PLS1, NCK1, BCR, ACTB, INPPL1, SPTBN1, SPECC1, SUMO1, LDHB, PDS5A, MAP2, PUM2, FAS, RHOB, MDN1, CLPX, WDR44, NUP98, AP1M1, PSMD1, COPA, MTOR, COPG1, DECR2, YAP1, RAB1A, ATXN10, GNL3L, HDAC6, PEX6, RAP2B, MAP1B, RHOF, KPNB1, IRS1, OLA1, PPP1CA, DDX1, UFL1, SHC1, RIN1, VAMP2, TOM1, MYO5A, PGAM1, EEF1A1, PDE3A, WDR1, CHMP7, GAK, COG2, PRKDC, ABCD1, DDX5, RAB10, IPO9, MCAT, LSG1, SNX2, ADK, VPS4B, RAP1A, TXLNG, DCTN2, PARD3, CASP4, SNX9, MPV17, PCM1, RACK1, EXOC6, GALK1, FLNB, LDHA, CAND1, PARVB, TXLNA, RAB2A, STAG2, LMO7, CD109, VPS41, WASL, GNA13, EPN1, SCP2, COPB2, TOMM40, AKAP1, RHOT2, AKT2, PPP1R3A, AAAS, BAG3, SPAG9, KCMF1, SLU7, HK2, ARFGEF1, STAU1, AP2A2, EIF3L, RRP12, INTS5, SPG21, PTPN2, NEDD1, AP2B1, COG5, MADD, CHMP5, DDX3X, CLN5, ATG5, PAK2, ADD1, PLIN3, RIPK1, AP2M1, ARCN1, FTO, GIPC1, ARPC3, LARP4, HMMR, UBR5, CPNE3, DOCK1, NOP58, UBXN7, PARP4, GNPNAT1, RNF40, BCAP31, CKAP5, GCC2, RAC1, PEX19, HUWE1, MYO10, GPHN, DNM2, OAS3, CKAP4, HDAC3, BIN1, FARP1, JMJD6, RHOA, RAB5A, GBP2, VPS35, AGO2, MYO19, NUMA1, PCBP1, PPIA, MYL6, LPP, STK26, ATAD1, WLS, ACOX1, VASP, EPHB4, NUCB2, G6PD, ENAH, GYS1, NME2, RAB4A, MMS19, OFD1, AP1B1, LSM4, GRB2, MAP7, TSC2, HEXA, TPM1, ANXA11, AGK, ITPK1, LIMS1, TSC1, TFEB, VCL, PGK1, GNPAT, AMFR, DNM1L, ROCK1, RAP1B, TTF1, STX6, EFR3A, CNOT9, RAF1, ATXN2, RUFY1, CUX1, STX5, PARVA, CHMP3, ARL1, STX10, TACC1, TGM2, FRMD8, FHOD1, BLVRB, NME1, AIMP2, WDR6, SNX8, OPA1, ERAL1, P4HB, BCAR1, PPT1, KIF14, HBS1L, CALR, GNAS, VTI1B, CLINT1, PDE4D, NCOR1, GLE1, EPS15, NDRG1, ATP7A, ARMC1, EHD2, MTMR2, STAT3

Column: 41467_2024_47634_MOESM4_ESM.xlsx-Fig_3f-2nd_stage_search_FPOP-Mods_all_17_amino_acids_Cytosolic; 41467_2024_47634_MOESM4_ESM.xlsx-Supplementary_Fig_29b-2nd_stage_search_FPOP-Mods_all_17_amino_acids_Cytosolic
Genes (478): UBA6, NQO1, ACOT7, ARMC8, THOC7, ARPC4, KDM5B, ADH5, GSTM3, CDC73, CWC22, AGFG1, XPOT, PARN, POLR3C, ALDOC, STUB1, CEP97, FLII, CLP1, SNRPD1, PSMD8, NFU1, RIOX2, DCAF8, RECQL5, RBM4B, BIRC5, TPP2, NOC2L, DPH5, NFKB2, DHX30, MAT2B, CNDP2, UBA3, SPAG1, IGBP1, YLPM1, POLR1C, ELP1, PGM3, SRP72, MEN1, OTUB1, NFAT5, IST1, CSNK2B, AHSA1, CENPH, HDAC1, ORC4, HAUS2, UBE2N, AURKB, THOP1, OPLAH, INTS9, HSPB1, WBP11, MLLT1, RTCB, C6orf58, HDAC7, CDK13, RTRAF, PUM1, STK4, SKP2, G3BP2, TFDP1, PDE8B, EIF3M, PPCS, DUT, UBR1, DPP7, NRDC, RAP1GDS1, DCTD, RNF25, XPO5, MRTFA, HAUS4, AMPD2, IKBKG, MAPK1, IPO8, SMG9, NUB1, GPX1, CSN2, CTU2, MALT1, GRHPR, NAMPT, PSME4, PAIP1, GGH, PPP6R2, DERA, MSI2, HNRNPD, SPC25, SYNC, DAXX, MTAP, WIPF1, CUL2, HSCB, REL, TUBGCP5, COPS4, POLR3E, NNMT, MCMBP, SRP54, EIF3G, SRSF2, HSPB8, POLR2D, TRIP12, PSMD4, NIPBL, EVI5, CXXC1, TTI2, ASB9, ATG3, SSU72, PYGL, IFIT2, EIF2A, CUL4B, NUP37, KRT7, GAMT, CNN3, MANF, PRPS1, GFPT2, RIOK2, NTMT1, RBBP6, WRAP53, RABL6, TWF1, NIT2, RIOK1, MRE11, FMNL2, DECR1, STAG1, RRM1, PFDN5, LARP7, URGCP, MSH6, SMC4, LTN1, MT-CYB, MYL6B, DHX8, TSTD1, ACTN4, WAPL, TOP2B, MCCC1, GSTO1, MPI, ASNS, MAF1, IMPA2, HAUS5, UCHL3, DCK, CDC37, KYNU, STIP1, RO60, RAE1, PPIL4, TPM2, NCOA3, HAGH, PRPF3, TAOK1, NELFA, ISCU, G3BP1, TBCA, RSU1, WDR77, PDCD5, PDXK, SYNPO, IPO11, UBR2, GSTZ1, HSF1, TRIO, IL18, MBNL1, SPAG5, EGLN1, NCBP1, BAG2, SFPQ, STRAP, EIF2D, TUT7, DHX36, PATL1, GALK2, RBM8A, POLR3B, GALT, KDM5C, BAP1, TXNRD1, SMC1A, RPE, PKN1, GRWD1, DGUOK, BLMH, RRP1B, CUL5, PDS5B, TRIM24, RBBP7, DCAF6, STAT6, EIF3B, MAP1S, DPP3, HARS1, ACAA1, UBE2I, TPT1, ZMYM2, HACL1, CENPF, PSMD5, MOV10, TXNRD2, HERC4, QDPR, FAHD1, LSM7, UBE2S, SKIC3, COPS5, COPS6, NUDT5, UPF2, POLR2L, CCT6A, CCS, PPIE, SKP1, RUSC2, ACOT2, TPX2, FBXO22, ARPC5, GMEB2, NUBP2, OBSL1, BAZ2A, HTR5A, PDCL3, CNOT3, DPP8, MBD2, PEA15, UMPS, FBXO7, PHGDH, XIAP, LSM2, WDR62, PUDP, NQO2, IFI30, SAP18, SAMD9, TBK1, FDPS, P3H2, PEG10, PDCD4, WDR26, ZWINT, TNPO1, MCCC2, PGM1, NUDC, TKFC, PCCB, SDSL, ARAF, SRPK2, SMC3, POLR1G, LTV1, DCTN4, GFPT1, MSRB3, PARG, PSMD9, GSK3A, AGL, RBM4, UCHL5, PEBP1, PMM2, PSMD6, PIR, PSMG1, PPIP5K2, INTS11, PRDX1, AGO1, TFCP2, SKIC2, C9orf78, P4HA2, CDK2, LACTB, GGCT, FKBP4, NCKAP1, CDC23, TFG, MZT2B, ATM, ATG7, ARMC5, SMAD2, SLBP, SKIC8, BTF3, RBMS2, STAT1, OXSM, AHCY, HPRT1, ORC5, ECD, NXN, BPNT1, TSR1, IVNS1ABP, DHX29, CAPZB, NXF1, RBBP4, DUS2, COPS7B, AASS, UBE2Z, RNASE8, CCDC6, UBE3A, CDCA2, EEF1B2, KDM4A, COX19, PRDX5, BUB3, POLDIP3, PSMG2, SEPHS2, SMC2, EIF3J, RPA2, CDC16, ELOB, PSIP1, NR3C1, SNRPD2, PDE12, ABCD2, EIF3I, GON7, RBMS1, UACA, TPM3, ELOC, DNPEP, UGDH, GNE, SHFL, UBE2A, POLR3H, OTUD5, SRP14, PRDX3, NFS1, PIN1, ELP3, CEP85, PRMT1, TPRKB, KIF23, CDC27, ACACA, PPID, SRRM1, PPP6R1, ERCC2, CARM1, SRP68, NAGK, ANAPC16, XPO4, NBN, GLRX3, POGZ, CBR1, VBP1, PABPC4, PSME1, IFIT3, TXNL1, APOBEC3H, HMGCL, DDAH1, NPM3, SMG1, MTA1, PCCA, RING1, EIF3C, IREB2, MRI1, BMI1, PER1, CTBP2, OXSR1, GORAB, RAI14, LCMT1, FOXO1, NT5C, GALE, GSTM1, GSX1, COPS8, TRIM21, SCPEP1, MYH10, IFIT1, SMAD4, UBA1, XRCC4, STK38, GLYR1, PGM2, SHOC2, TIPRL, EXOC5, MEMO1, DDI2, DMAP1, SNRPD3, FGD4, RXRA, UPF1, SBDS, EEF1D, VRK1, TSNAX, UBE2K, BUB1B, PPP1R13L, EP300

Column: 41467_2024_47634_MOESM4_ESM.xlsx-Fig_3f-2nd_stage_search_Gln_Membrane_Specific
Genes (152): HSD17B10, SRPRB, CPT1C, LMNB1, FYCO1, VDAC2, TAP1, RPN2, HADHB, STX7, P3H1, SYNE2, NUP62, MOB4, AP4E1, ERP44, HNRNPU, POLR2B, PPIF, PARP1, HEG1, ANXA2, MED17, L1CAM, MTCH2, HSDL2, MED1, NCLN, ERMP1, MACF1, TFRC, STX12, LMNB2, PRPF19, VPS18, ESYT1, CDK9, FOLR1, TOMM20, ATG9A, EWSR1, ADAR, MSH2, DSG2, FAF2, SCAP, OS9, TOMM22, ALCAM, ERBIN, TMED7, MLH1, HCFC1, STOM, MICOS13, CNN2, SELENOS, CMC1, ERP29, ANXA3, CHD4, UQCRC2, TIMM44, VAPB, ACSL4, ADAM9, OXA1L, SPNS1, ASPH, RRBP1, ECE1, ILF3, IGF2R, LETM1, AP3D1, IGSF8, TUFM, RTN4, NONO, HYOU1, TAPBP, OSGEP, COG1, MED15, TMX4, NVL, EMC1, CMC2, PTBP1, FEN1, RCC1, ARF5, UQCRC1, GTF2I, BRAT1, PDIA3, EGFR, RAD50, MCM4, HSPA9, AQR, B3GALT4, ERO1A, ABCG1, KTN1, MTX2, IPO5, SRPRA, SURF1, ACADM, SLC25A10, MYOF, NPR1, EHD1, ICAM1, GGA2, HNRNPL, LDLR, ANXA6, ILF2, PA2G4, AP3M1, SDHA, GANAB, GRN, BNIP1, PLRG1, MCU, MICU1, CAP1, SCRIB, PLAUR, CELF1, NCEH1, MATR3, NPR3, FUBP3, MANBA, MCM3, NUP54, TRAM1, BZW1, MGST3, EBP, ITPR1, PLOD2, API5, LMF2, HNRNPK, BET1, ZMPSTE24, RAB5C

Column: 41467_2024_47634_MOESM4_ESM.xlsx-Fig_3f-2nd_stage_search_Gln_Cytosolic
Genes (90): TPM2, PDCD4, TPM3, DCTN4, FGD4, NQO2, SMC2, ACTN4, PEA15, EIF3J, RABL6, XPO5, MRI1, ZWINT, MYH10, EEF1D, PIN1, CSNK2B, KIF23, NELFA, GSTM3, NNMT, COPS6, HACL1, SKIC3, NUDT5, IREB2, HDAC1, RSU1, NPM3, PRDX1, STAT6, HARS1, RRM1, NIPBL, PARG, TFG, POLR1G, PDCL3, EIF3M, KYNU, FDPS, TBK1, NUDC, TPT1, C6orf58, EIF2D, UBE2I, STAT1, ELP1, MAT2B, PRMT1, GFPT1, DECR1, IFIT3, SEPTIN7, ATG7, PDXK, GMEB2, STIP1, ELOB, ASNS, EIF3B, UBE2Z, PPP6R1, SKIC2, PSIP1, POGZ, G3BP1, TRIO, BTF3, YLPM1, CSN2, KRT7, SMG1, RNASE8, PGM1, ARPC4, DPP7, XIAP, UBA1, NR3C1, SPAG1, SAP18, CENPH, SHOC2, COPS4, DHX8, CCT6A, CDC27

Column: 41467_2024_47634_MOESM4_ESM.xlsx-Fig_3f-2nd_stage_search_Leu_Membrane_Specific
Genes (206): HNRNPU, GRIK4, LDLR, TOMM20, RDH11, ECE1, PAWR, CHD4, CLIC1, MYOF, PHB2, SRPRB, APOL2, TOMM22, MOGS, MTX2, UQCRC2, SYNE2, ITPR1, ASPH, SQOR, DDX18, MED15, MTA2, SFXN3, SAMM50, ILF3, TMED2, DPM1, TF, MIA2, AGRN, WASF3, FOLR1, GPD2, LAS1L, SNTB1, SPNS1, CDC5L, VDAC2, RPN2, VAPB, AP3M1, ALDH18A1, IGF2R, CAV2, HADHA, CD55, MATR3, ACAD9, ARF3, API5, PVR, PIGS, UQCRC1, ALCAM, TPCN1, ABCA2, UGT8, HNRNPM, KCNN4, MICU2, MET, NCEH1, HNRNPL, DSG2, TMTC3, SYNE1, OSGEP, RUSF1, MSH2, SYTL4, COX15, TIMM23, KTN1, ERO1A, VDAC1, ACSL3, PON2, ARL6IP5, CAP1, OSTC, EHD4, LSS, ILF2, HACL2, ERP29, STT3B, NOMO2, CDK9, B3GALT4, MFF, EMC1, TMED7, MTDH, PRPF19, NONO, LETM1, EHD1, DHX38, NUDT9, HSPA9, WDR3, TFRC, EGFR, PPIL2, CPSF2, CNN2, NTPCR, CMC1, P4HTM, SDHA, TAP1, PPIB, GGA2, XRN2, BRAT1, UQCRH, TUFM, ITPR3, EBP, ACADM, FOCAD, HSD17B10, MTX1, MCM3, SCRIB, TAP2, RRBP1, HYOU1, CMC2, DDX24, ATP5PO, ANXA2, PTBP1, ATP5PD, ADPGK, HPS6, EMC2, MCAM, PLOD1, FUBP3, ESYT1, ALG1, ATP6AP2, LMF2, RMDN3, ECPAS, BIRC6, MCU, PA2G4, PLOD3, TRAP1, RAD50, MTCH2, UQCRB, MTARC1, HNRNPK, NUCB1, UTP20, HADHB, MYO1E, OXA1L, NOL9, ANXA6, BZW1, ZC3HC1, ACSL4, IPO4, ADAR, GANAB, PELP1, PMPCB, P3H1, PLAUR, RTN4, EPPK1, STOM, VAT1, CALU, COQ7, APLP2, CCDC51, RCC1, TBCD, VASN, RCC1L, FAF2, IPO5, HCFC1, MYO1B, MTCH1, MUC16, AP3D1, L1CAM, FEN1, PDIA3, TECR, APMAP, LMAN2, ABCC4, MCFD2, TMEM9, MCM4, CPT1A, PODXL

Column: 41467_2024_47634_MOESM4_ESM.xlsx-Fig_3f-2nd_stage_search_Leu_Cytosolic
Genes (157): PEA15, STIP1, ARPC4, STAT1, SNRPD1, HPRT1, KDM5C, ORC4, UBA1, NNMT, PDE12, ACAA1, DDAH1, G3BP1, C9orf78, MALT1, BTF3, PSMG1, DPP7, SKIC3, MSH6, GRHPR, PMM2, SMC4, UCHL5, STRAP, NFKB2, SBDS, DCK, BUB3, SYNC, UBE2K, C6orf58, DCAF6, NQO2, FDPS, SSU72, ABCD2, ASNS, KIF23, CDC37, SFPQ, BAG2, GALE, SKP1, EIF3M, TPT1, RBBP4, AHCY, IFI30, TNPO1, TSR1, XPOT, AGL, EXOC5, PGM1, PDCD4, COPS4, POLR3B, MPI, EIF3C, STK4, CSN2, NQO1, UBE2N, UGDH, SPAG5, TPM2, OBSL1, IREB2, SPAG1, ACOT2, CDK13, CAPZB, MCCC2, PYGL, PAIP1, POLR1C, OTUB1, HSPB8, UMPS, P3H2, PSMD5, CUL2, YLPM1, CDC27, TTI2, GPX1, ACTN4, MANF, GLRX3, ZMYM2, HAUS4, GSTM3, NIT2, PRDX5, SMC3, DHX30, CDC16, AGO1, RTRAF, HSPB1, CBR1, WBP11, SYNPO, PGM3, KRT7, TXNRD1, MBD2, PDXK, BLMH, CDK2, MYL6B, LTN1, PEBP1, ARMC8, RRP1B, POGZ, DPP3, CARM1, HAUS5, HDAC1, SRP54, CLP1, BMI1, EEF1B2, RTCB, CNDP2, PABPC4, PHGDH, POLR3C, EIF3J, DCAF8, STAT6, PUDP, POLR1G, CCS, NIPBL, OXSR1, NT5C, SMC1A, CTBP2, UPF1, EIF3I, IFIT3, RBBP7, PSME4, KYNU, MYH10, ALDOC, NR3C1, RRM1, PRDX1, EGLN1, PRMT1, NCBP1, DHX8

Column: 41467_2024_47634_MOESM4_ESM.xlsx-Fig_3f-2nd_stage_search_Met_32_Da_Membrane_Specific
Genes (184): HADHB, TOMM7, CNN2, MLH1, TMED2, EHD1, HSPA9, NOMO2, HNRNPK, LRP1, TUFM, PODXL, KNSTRN, BZW1, RP2, HSDL2, AP3B1, HSD17B10, EMC7, IGF2R, CDCP1, NPTN, ATP5PO, ACBD3, EGR4, ARF5, MAGT1, ATP5PD, NONO, HCFC1, ACAD9, STOM, LAS1L, PA2G4, ADAR, NRBP1, CDC42EP1, STX12, RAB5C, DDX46, NRBF2, ALDH18A1, SRPRA, SACM1L, PELP1, MCM3, PPIF, FAF2, MOB4, RCC1L, NUP50, LMNB2, RIF1, NFXL1, PAF1, MGST1, UQCRC1, ADPGK, DDX18, P3H1, DDX24, MTCH1, CRIM1, HMGB1, FEN1, ABCA2, SYNE1, IPO5, VDAC2, ABCB7, MT-CO2, MTA2, SNX12, TAPBP, STIM2, ACSL4, CALU, HNRNPM, MTCH2, SURF2, SDHB, XPR1, PTBP1, BZW2, MCM4, ROR2, VMP1, ASPH, YIF1B, FOLR1, ARF3, DDOST, CHD4, PPIB, NCLN, SCRIB, COX15, TRAP1, OSGEP, ALCAM, CELF1, SFXN1, MXRA7, ILF3, UQCRH, STX7, MYORG, LMNB1, PMPCB, XRN2, CMC2, TPR, VDAC1, GNAI3, PKD2, ICAM1, KDSR, PHB2, MED13, HNRNPL, GTF2I, RRBP1, MATR3, IPO4, PRAF2, PDIA3, PARP1, GPD2, ARL6IP5, ITPR1, KTN1, EMC3, DSG2, RTN4, ITPR3, NAT10, YIPF3, PIGK, ACSL3, TFRC, ESYT2, UXS1, CTSA, EBP, HNRNPU, NDC1, SFXN3, CAP1, MGST3, SAR1A, PPM1G, RPN2, HMOX2, PTGES, TOMM20, TMED3, ATP6V0C, IVD, EGFR, B3GALT4, IGF1R, HPS6, TLN2, LUZP1, GANAB, ABCF3, ANXA2, TECR, GHITM, PLOD2, STT3B, ILF2, ALG1, ACADM, XAB2, ALG5, FLOT2, STRN3, HADHA, COX11, GNL3, RDH11, ERP29, WASF3

Column: 41467_2024_47634_MOESM4_ESM.xlsx-Fig_3f-2nd_stage_search_Met_32_Da_Cytosolic
Genes (125): ACTN4, EIF3M, TXNRD1, HSPB1, AGFG1, SAP18, RAI14, NIPBL, THOP1, SMC3, INTS9, CUL2, ACOT7, CDC23, UCHL5, CWC22, DCAF8, SEPTIN7, RRM1, SFPQ, TFG, CCT6A, KIF23, PRPF3, PDS5B, RIOK2, RTRAF, COPS5, BTF3, NR3C1, STIP1, EP300, PUM1, PSIP1, ELP1, UBA1, UMPS, ELOC, NUBP2, SMC4, TSNAX, FOXO1, PHGDH, WBP11, PRDX1, MLLT1, IST1, LSM7, PSMD4, ACAA1, SMC1A, PGM3, TXNRD2, MSH6, NCKAP1, NPM3, TNPO1, PRMT1, SRP68, SKP1, GLYR1, UBE3A, HDAC1, TPM3, SRP54, UBE2A, P3H2, EIF3C, PPID, POGZ, PEG10, RPA2, TSR1, XPO5, SPC25, PYGL, HNRNPD, STUB1, DHX8, GSTM1, ELP3, SRSF2, SRP14, RO60, PAIP1, CSNK2B, GALT, MYH10, PATL1, EIF3B, ACACA, ELOB, PDXK, GALK2, UBE2I, COPS4, NTMT1, UPF2, AHSA1, SNRPD3, PRPS1, MEMO1, TRIP12, AHCY, MT-CYB, PGM1, UBR1, TRIO, SMG9, MBNL1, MRTFA, MZT2B, FDPS, NUDT5, PRDX3, GRWD1, EIF3G, HSPB8, SMC2, FKBP4, MAF1, PPIE, CUL4B, PIN1, EIF3I

Column: 41467_2024_47634_MOESM4_ESM.xlsx-Fig_3f-2nd_stage_search_Trp_Membrane_Specific
Genes (146): HNRNPK, PGAM5, AQR, CD55, CPT1A, AIDA, GPRC5A, ERO1A, ANXA2, SFXN1, OSMR, TMED1, RPN2, MTX1, FAF2, TAPBP, EXD2, FADS1, NAT10, MT-CO1, MYOF, EBP, KTN1, APOL2, L1CAM, ADAR, ACSL4, TMX3, MED13, B3GALT4, RRBP1, MSMO1, PLAUR, GANAB, UQCRC1, VPS16, ITPR1, STT3A, P3H1, GRN, ECPAS, MUC16, STT3B, ESYT1, ZBED1, IGF2R, HYOU1, EMC3, MTX2, ECE1, ACBD3, RALA, PCSK9, SQOR, HMGB1, SDHA, STX18, DSG2, APMAP, RER1, TFRC, ARF3, RCC1, VDAC1, EWSR1, HSPA9, PA2G4, NUCB1, IPO5, CHD4, ALG5, HADHA, P4HA1, CANT1, PDIA3, TPRG1L, SYNE2, ACSL3, NT5C3A, SYNE1, TTC7A, CALU, PON2, PIGT, HACD3, GAA, ILF2, MACF1, TMX4, QPCTL, PVR, STX7, VDAC2, ERMP1, EXT2, RTN4, PLOD2, ANXA3, HCCS, TRAP1, FOLR1, HPS6, PLOD3, BRAT1, MAGT1, UQCRB, LAS1L, PIGS, RMDN3, EMC1, HNRNPL, CNN2, HNRNPM, HADHB, PRPF19, MTA2, QSOX2, SUN2, PPIB, PLOD1, DDX50, LMF2, WDR3, EMC2, ASPH, DDOST, LY6K, ICAM1, PDIA5, WNT5A, NOMO2, UGT8, TAP1, ABCB7, PODXL, SPCS2, MESD, MTDH, ATP5PD, MCAM, TOMM7, LMAN2, MCM4, SDC2, PHB2, ESYT2

Column: 41467_2024_47634_MOESM4_ESM.xlsx-Fig_3f-2nd_stage_search_Trp_Cytosolic
Genes (74): SHFL, SYNC, PGM3, STAT1, CAPZB, BIRC5, POLR1G, PRDX3, EIF3I, STRAP, NUP37, NFS1, HAUS2, APOBEC3H, GSK3A, DCAF8, ACTN4, NCBP1, PEBP1, DPP8, PDS5B, OXSM, MCMBP, DECR1, P4HA2, SLBP, FKBP4, WDR77, HNRNPD, EIF3J, UBE2A, PRDX1, AHCY, ACAA1, SRP72, RBBP7, MANF, EIF3C, GGH, HSPB1, ABCD2, EIF2A, AHSA1, SKP1, NRDC, BLMH, EEF1D, UBA1, IPO8, NR3C1, MTA1, CBR1, RTCB, TNPO1, DPP7, TSR1, HDAC1, STUB1, SKIC8, UCHL5, ORC4, PEG10, GNE, BUB3, SPAG1, LACTB, DHX29, RBBP4, FDPS, ANAPC16, RAE1, THOP1, UBA6, TXNRD1

Column: 41467_2024_47634_MOESM4_ESM.xlsx-Fig_3f-2nd_stage_search_His_Membrane_Specific
Genes (206): NUP62, RTN4, HNRNPU, UGT8, DDX18, CNN2, PJA2, RTN3, HNRNPM, LRP1, PON2, TAP2, SDC4, PLOD1, HYOU1, GGT7, VAT1, SFXN3, MYO1E, ACAD9, SYNE2, UQCRC1, MYOF, SOAT1, UQCRC2, ACSL4, CMC1, AUP1, ARL6, FLOT1, HSD17B10, FEN1, CD99, MUC16, SDHA, UQCRH, SFXN1, SQOR, AQR, CCPG1, TUFM, EHD1, STOM, IPO5, SPNS1, TMED2, KIF1B, ESYT2, DHX38, MOGS, MTDH, SNTB1, ACSL3, TAP1, DSG2, SPCS2, DHRS3, ANXA7, VAPB, LMF2, SACM1L, TMX3, VASN, DOLK, MSH2, GPAM, ANXA2, ADPGK, ANXA6, RIF1, XRN2, HACD3, FOLR1, MCM3, CISD1, GANAB, RCC1, ZMPSTE24, PLAUR, PTBP1, B3GALT4, PHB2, ERP44, PAF1, PDIA3, SDC2, MIA2, APMAP, NOMO2, PODXL, RMC1, TFRC, VPS16, RRBP1, SGPL1, ALDH18A1, PARP1, TPR, LMAN2, NUCB1, PMPCB, RER1, P4HA1, KTN1, ERMP1, ASPH, MCAM, SDF2, HLTF, DIP2B, COX5A, ANXA3, FRAS1, TMEM259, VMP1, MSH3, STIM1, RAD50, ERO1A, MTCH2, FUBP3, LEMD2, MUC1, MGST3, MTX2, ALCAM, HMOX2, OSMR, NCOR2, ALG1, NCLN, IGF2R, WDR3, GOPC, TIMM44, PRPF19, GPD2, TRAM1, HMGB1, ESYT1, CTSA, CALU, IPO4, NPTN, SRPRB, RRAS, NAT10, CHD4, DMXL2, HADHB, FADS1, MCM4, DDX47, P3H1, BET1, SAR1A, ITSN2, ATG9A, CLCN7, EMC1, TBL2, MED1, HNRNPK, WNT5A, ILF3, ABCF2, HSPA9, ACBD3, ECE1, MACF1, TMED7, VPS39, SDHB, TNPO3, PPIB, CLIC1, MFF, CCNY, MRS2, TECR, HNRNPL, HPS6, VDAC1, MCU, SRPRA, YIF1B, REEP5, PLOD2, EGFR, RPN2, CDCP1, CCDC51, PLOD3, MATR3, GRN, HADHA, PTGFRN, EBP, DDOST, TRAP1, L1CAM, CD276, P4HTM, CERS2, NCEH1, ITPR1

Column: 41467_2024_47634_MOESM4_ESM.xlsx-Fig_3f-2nd_stage_search_His_Cytosolic
Genes (96): OXSR1, PRDX5, PDE8B, CNDP2, SRP72, PRDX1, PHGDH, PABPC4, TKFC, C6orf58, NXF1, GLRX3, CNN3, PRPS1, UBA1, REL, RTCB, ALDOC, DCTN4, PRDX3, THOC7, BTF3, EEF1D, STIP1, IVNS1ABP, TXNRD1, KDM5C, GRHPR, ZMYM2, ASB9, DPP3, POLDIP3, HSPB1, LTN1, FKBP4, LARP7, FBXO22, G3BP1, INTS9, ELP1, ACACA, SKP1, IGBP1, EEF1B2, ATG7, SPAG1, FMNL2, PEBP1, RBBP7, ARPC4, NQO1, PPIE, ORC5, RBM4, COPS4, DUT, TPT1, EIF3M, IMPA2, BUB3, NTMT1, EIF3B, ACTN4, STUB1, MYH10, BAG2, CDC16, SNRPD2, PRMT1, SRSF2, CTBP2, ABCD2, TUBGCP5, P4HA2, PGM1, CBR1, MAPK1, POLR1G, SMAD2, TAOK1, KYNU, RNASE8, NAMPT, DCAF6, SMC3, EIF2D, TOP2B, COPS5, PARN, ACOT7, MT-CYB, RBBP4, SKIC2, UMPS, CCT6A, SRP68
